Paper: PMC13621471 (part 3 of 6)
Gene lists read by software from the paper's tables and supplementary files (Rummagene). Names were converted to human gene symbols, whatever the organism studied; row order is not kept.

Column: 12864_2026_13146_MOESM8_ESM.xlsx-Profile_1-Symbol
Genes (1296): ABCC4, ABCD2, ABCG1, ACAN, ACBD4, ACHE, ACKR5, ACOT4, ACOX2, ACSBG2, ACSM5, ACTB, ACTG1, ACTMAP, ADAD2, ADAM18, ADAM28, ADAMTS15, ADAMTS3, ADCK5, ADCY1, ADCY2, ADCY6, ADCY7, ADCYAP1R1, ADGRA1, ADGRD1, ADORA2A, AHR, AIP, AK1, AK9, AKAP13, AKAP4, AKAP7, AKNAD1, ALDH1A1, ALDH2, ALDH8A1, ALOXE3, AMBP, AMFR, ANKRD11, ANKRD12, ANKRD34A, ANKRD40CL, ANKRD46, ANKS1B, ANKS6, ANO1, ANTXRL, APLF, APOA4, APOC4, APPL1, AQP12B, AQP2, AQP4, AQP5, ARHGDIG, ARHGEF15, ARHGEF16, ARHGEF33, ARID4B, ARL14, ARL3, ARL4D, ARL9, ARMC10, ARMCX3, ARRB1, ARRDC5, ART1, ARTN, ARVCF, ASAP3, ASB17, ASB8, ASIC5, ASPA, ASPNAT, ASTN2, ASXL3, ATF2, ATG16L2, ATL2, ATP11A, ATP13A3, ATP1A2, ATP5F1D, ATP5PD, ATP6V0D2, ATP8B3, ATRNL1, B3GNT7, B4GALNT3, B4GALT2, BAX, BBC3, BBS12, BCAM, BCAS4, BCAT2, BCKDK, BCL2L13, BEAN1, BEGAIN, BEST4, BET1, BEX3, BHLHA15, BHMT, BICDL2, BIN1, BLNK, BLOC1S2, BMERB1, BMP2, BMP8B, BMPR1B, BPIFA3, BRSK1, BTBD16, BTG4, BTN3A3, C11orf42, C11orf52, C15orf61, C18orf63, C1GALT1, C1orf115, C1orf21, C22orf15, C2CD2, C2CD5, C2orf69, C2orf78, C3orf52, C4orf50, C6orf141, C6orf58, CA1, CACNA1G, CACNA2D2, CALCOCO1, CALHM5, CAMK2A, CAMKMT, CAMSAP3, CAND2, CAPN10, CARD11, CARD14, CARNS1, CASZ1, CATSPERZ, CAV2, CBX4, CCDC136, CCDC15, CCDC195, CCDC24, CCDC27, CCDC74B, CCDC77, CCDC92, CCER2, CCL21, CCL26, CCN4, CCNB1IP1, CD1E, CD200, CD247, CD276, CD28, CD5L, CD82, CDC50A, CDC6, CDH1, CDH10, CDH11, CDH20, CDHR3, CDHR5, CDIP1, CDK18, CDK8, CDKL2, CELA1, CENPQ, CEP85L, CFAP107, CFAP44, CFAP46, CFAP73, CFAP90, CFAP92, CFB, CHAD, CHAT, CHCHD5, CHD2, CHD5, CHKA, CHML, CHN2, CHRNA3, CHRNE, CHST10, CHST6, CIDEA, CIMIP2C, CISD2, CKAP2L, CLDN14, CLDN19, CLEC4F, CLK1, CLPX, CLVS2, CMIP, CMTM1, CNGB3, CNKSR2, CNR1, CNTN2, CNTN6, COL20A1, COL25A1, COL2A1, COL3A1, COL4A1, COL8A1, COL9A2, COMMD9, CPA6, CPB1, CPE, CPED1, CPLX2, CPN1, CPO, CPT1B, CPVL, CPXM2, CRABP2, CRB1, CRB3, CREBRF, CRELD1, CRIM1, CRKL, CRLF1, CRP, CSMD2, CSNK1E, CST8, CSTL1, CTDSP2, CTHRC1, CTRC, CTSB, CTSD, CWF19L1, CWH43, CXCL12, CYP26B1, CYP2C18, CYP2D6, CYP2E1, CYP4F3, CYS1, CYTH1, CYTH3, CYYR1, DACT1, DAW1, DBH, DBX2, DCBLD2, DDHD1, DDX4, DEDD2, DEFB108B, DEPP1, DHDDS, DHRS1, DHX40, DIRAS2, DIXDC1, DLC1, DLEC1, DMAC1, DMGDH, DMRTC2, DMWD, DNAH14, DNAJB7, DNAJC4, DNASE1L3, DNASE2B, DNMBP, DOCK6, DOK4, DPCD, DPM3, DPP10, DPPA4, DPY19L2, DPYS, DR1, DRC11L, DRC9, DRGX, DSCAM, DSG4, DUSP26, DUSP3, DYRK1A, EAF1, EBAG9, ECHS1, EDA, EEF1AKMT3, EEF1D, EEF1G, EEF2, EEIG1, EFCAB6, EFNA2, EGFL6, EHD2, EIF2AK4, EIF2B4, EIF3F, EIF4B, ELF3, ELL, ELOA, ELOVL3, ELSPBP1, EMC6, EMD, EMILIN3, ENAM, ENDOU, ENHO, ENKD1, ENPP4, EPB41, EPHA4, EPHX2, EPPIN, ERI3, ERICH4, ERN1, ESRP2, EVA1B, EVL, F11, F13B, F2RL3, FABP4, FABP5, FABP9, FAH, FAM110C, FAM135A, FAM135B, FAM170A, FAM171A2, FAM177A1, FAM187A, FAM187B, FAM193B, FAM216B, FAM221A, FAM241B, FAM3B, FAM53A, FAM78A, FASLG, FBLIM1, FBRSL1, FBXL16, FCAMR, FCN2, FER1L6, FETUB, FGF9, FHL2, FHL5, FIGNL2, FKBP4, FLG2, FLNC, FLT4, FMN2, FMNL3, FMO3, FNBP1L, FNDC11, FOSL2, FOXA3, FOXD2, FOXJ1, FOXN1, FOXN3, FOXN4, FOXO6, FOXP3, FOXR1, FRZB, FSCN2, FSHB, FTH1, FXYD3, FZD3, GABARAPL1, GABRA1, GABRG1, GADD45B, GALK1, GALNT12, GALNT13, GALNT5, GALR1, GAPDHS, GARIN5B, GATM, GBA3, GCAT, GCNT4, GDPD4, GEMIN4, GEMIN8, GFY, GGA1, GIMD1, GJB3, GJB7, GLB1L2, GLB1L3, GLT8D1, GLYATL2, GLYATL3, GMPR, GNA13, GNAQ, GNB1, GNB3, GNG10, GNG13, GOLGA4, GOLGB1, GPA33, GPC1, GPC5, GPM6A, GPR141, GPR15, GPR153, GPR157, GPR173, GPR3, GPR37L1, GPR55, GPRC5B, GPX1, GRAMD1A, GRAMD1B, GRAMD2B, GRB7, GRIK5, GRIN3B, GRK5, GRM3, GSC, GSS, GSTT4, GTF2IRD1, GTPBP6, GTSF1L, H1-10, H1-8, HAAO, HAMP, HAND1, HBS1L, HCFC2, HCRTR2, HDC, HDDC2, HDDC3, HDHD5, HHLA1, HIC2, HLA-C, HMGB3, HNRNPA1, HNRNPA3, HNRNPH3, HOXA5, HP, HPCAL4, HS6ST3, HSD17B13, HSPA12A, HSPA4L, HSPB8, HTR2A, HYAL1, HYAL3, HYAL4, IER5L, IFNL4, IFT140, IGF2R, IGHMBP2, IGSF9, IKBKB, IKZF5, IL11RA, IL17RD, IL17REL, IL1RAPL1, IL20RB, IL22, IL22RA2, IL31RA, IL6ST, IMP4, IMPA2, INA, INF2, INSL6, IP6K3, IQCF1, IQCM, ISL1, ITGA5, ITIH1, ITIH3, ITLN2, ITPKC, IVNS1ABP, IZUMO1R, JAK2, JAKMIP1, JAKMIP3, JHY, JUP, KANK3, KANSL1L, KAT5, KAZALD1, KCNA1, KCNC3, KCND1, KCNG2, KCNH1, KCNH3, KCNIP2, KCNIP3, KCNJ14, KCNK10, KCNK13, KCNK4, KCNK7, KCNMB1, KCNMB3, KCNQ2, KCNQ4, KHDC3L, KHDRBS2, KIAA1671, KIAA2012, KIF1A, KIF1B, KLB, KLC2, KLF11, KLF14, KLHDC10, KLHL14, KLHL15, KLHL17, KLHL21, KLHL24, KLHL26, KRABD2, KREMEN2, KRT39, KXD1, L3MBTL1, LAD1, LAMC1, LAPTM5, LARP4B, LDHC, LENG8, LGALS1, LGALS4, LGI2, LGMN, LHFPL1, LHFPL4, LHX2, LHX6, LILRB3, LIN7B, LINGO3, LITAFD, LLGL2, LMCD1, LMOD1, LNPEP, LNX2, LRP1, LRP2BP, LRRC10B, LRRC37A2, LRRC39, LRRC4B, LRRC69, LRRC75A, LRRC8A, LRRN1, LRSAM1, LRTM3, LSR, LSS, LURAP1, LYG2, LYPD8, MAB21L4, MACF1, MAD1L1, MADCAM1, MAFG, MAGI3, MAL2, MAN2A2, MAP1LC3A, MAP3K9, MAPK8, MAPK8IP2, MARCHF9, MASTL, MATN2, MBOAT2, MBOAT7, MCCD1, MECP2, MED15, MED21, MED23, MEF2C, MEGF11, MEIS3, MELTF, MEN1, MEPE, MFAP2, MFAP3L, MFAP4, MFAP5, MGARP, MGRN1, MICALL1, MILR1, MKRN3, MLPH, MMD2, MMP7, MMUT, MNMIP1, MOG, MON2, MORC4, MOV10L1, MPC1, MPL, MPP3, MPP7, MPRIP, MPST, MPV17L, MPZL1, MROH9, MRPL2, MRPL39, MRPL9, MS4A13, MS4A5, MSANTD1, MSH4, MSI1, MSI2, MSMP, MST1, MSX1, MT-ND4, MT1A, MTCL3, MTNR1B, MTPN, MTR, MYDGF, MYEF2, MYH1, MYH15, MYL1, MYO15A, MYO18A, MYO1H, MYO5C, MYO7B, MYOCD, MYOM2, MYOZ2, MYT1, NAA10, NAA80, NACC2, NADSYN1, NANOS1, NAPEPLD, NCAM1, NCBP3, NCCRP1, NCOR2, NCS1, NDRG2, NDST3, NDUFA6, NEIL2, NEK6, NEUROG3, NIBAN2, NISCH, NKX2-6, NLRP4, NLRP6, NLRP8, NOA1, NOC2L, NOL4L, NOS1, NPBWR1, NPC1L1, NPPA, NPPC, NPR1, NPR2, NPTX2, NR3C1, NR6A1, NRIP2, NRK, NRL, NRXN1, NSFL1C, NT5E, NTM, NTMT2, NTSR1, NUAK1, NUCB1, NXNL1, NXNL2, NXPH4, NXT1, NYAP1, ODF1, OGA, OGG1, OIP5, OLFML2A, OPCML, OPN1SW, OPTC, OR10A3, OR2T12, OR51E1, OR52A1, OR9A4, ORC1, OSTN, OTOG, OTUD7B, PAFAH1B3, PAGE2B, PAK3, PAN2, PANK4, PARP15, PBX1, PCDH12, PCDH17, PCDH19, PCLO, PCMTD2, PCNA, PCP4, PCSK4, PCSK5, PDCD1, PDK3, PDLIM4, PDPR, PEBP1, PECR, PEG3, PELI2, PER1, PEX5, PFAS, PFDN2, PFKFB1, PGAM2, PGAP2, PGBD5, PGLYRP3, PGM2, PGM2L1, PHACTR4, PHKA1, PHLDB3, PHLPP1, PHTF2, PI15, PIGS, PIK3CB, PIP4P2, PITRM1, PITX1, PIWIL4, PKHD1, PKP1, PLA2G10, PLA2G2F, PLA2G3, PLAAT1, PLAAT5, PLB1, PLCB2, PLCD1, PLCZ1, PLEKHB2, PLEKHD1, PLEKHH3, PLEKHN1, PLOD2, PLPPR5, PLS1, PLSCR5, PLXNA2, PLXNA3, PLXNB2, PM20D1, PMCH, PMFBP1, PNLIPRP3, PNMT, POC5, PODNL1, POFUT1, POLB, POLI, POMGNT2, POPDC1, POU1F1, POU2F3, PPP1R14A, PPP2R5A, PPP2R5B, PPP6R3, PRAME, PRDM5, PRDX3, PRICKLE2, PRKAR1A, PRKN, PRKX, PROK1, PROKR1, PROKR2, PROM1, PRR16, PRR19, PRR35, PRSS8, PRX, PSD, PSMA8, PSME2, PTBP3, PTCHD4, PTGDR2, PTGIS, PTPN5, PUM1, PVALB, PVALEF, PXK, PYCR3, PYGO1, QRICH2, QSOX1, QTGAL, R3HCC1, RAB15, RAB1A, RAB21, RAB26, RAB3IP, RAB6B, RAB7A, RAB9A, RALY, RANGAP1, RASAL1, RASGEF1A, RASIP1, RASL11A, RASSF7, RASSF8, RBP2, RBP7, RDH11, REC114, REDIC1, REEP6, REL, RELA, RENBP, RETNLB, RETREG1, RGL1, RGS11, RGS9, RHOD, RHOV, RICTOR, RIF1, RILP, RIOK3, RMND5A, RNF103, RNF24, ROBO2, ROS1, RPL12, RPL15, RPL27, RPL29, RPL3, RPP40, RPS19, RPS24, RPS26, RPS9, RPSA, RRAS2, RS1, RSAD1, RSPRY1, RSRC2, RSRP1, RTN4R, RUFY2, RUNX1T1, RXFP2, RYR2, S100A10, SAA4, SAMD11, SAPCD2, SART3, SBK3, SCIN, SCN4B, SCN9A, SCRN2, SCRT1, SDC4, SDK1, SDK2, SEC31B, SELENOK, SEMA3D, SEMA4B, SEPSECS, SEPTIN10, SERP2, SERPINA6, SERPINF2, SERPINI2, SETDB2, SFRP5, SGIP1, SGK2, SGSM3, SH2D3A, SH3BP2, SHOC1, SIAH3, SIK2, SIM1, SKP1, SLAIN2, SLC10A2, SLC14A2, SLC16A8, SLC16A9, SLC17A1, SLC17A2, SLC22A2, SLC23A1, SLC25A1, SLC25A21, SLC25A41, SLC25A42, SLC25A48, SLC26A11, SLC27A3, SLC27A6, SLC34A1, SLC35D3, SLC35E4, SLC37A2, SLC39A1, SLC41A1, SLC45A4, SLC47A1, SLC4A2, SLC4A8, SLC52A3, SLC5A2, SLC5A5, SLC5A8, SLC66A2, SLC6A11, SLC7A14, SLC7A5, SLC8A2, SLC8B1, SLC9A3, SLC9B1, SLC9C2, SMDT1, SMG5, SMG9, SMIM11, SNCA, SNRPB, SNX7, SNX8, SOAT2, SOX9, SP7, SPACA5, SPACA6, SPACDR, SPATA16, SPATA20, SPATC1L, SPEGNB, SPIN3, SPINK5, SPINT2, SPMAP2L, SPMIP10, SPMIP3, SPMIP8, SPNS2, SPO11, SPON1, SPON2, SPSB1, SPSB2, SRD5A3, SREBF1, SSBP3, SSC4D, SSR3, ST13, ST18, ST8SIA3, STAC, STK32B, STMN3, STOX2, STRC, STYXL2, SULT2A1, SUN2, SUN3, SUPT20H, SUSD3, SYCE1, SYCP1, SYNE4, SYNGR2, SYNPO2, SYSRN, SYT3, SYT7, TAC3, TACSTD2, TAF1D, TAFA1, TAFA2, TAFA5, TBC1D10A, TBC1D12, TBC1D20, TBC1D23, TBC1D4, TCF7, TCP11L2, TDRKH, TEAD3, TEKT2, TEKT5, TELO2, TENM3, TENT5D, TFAP4, TGFB1I1, TGFBI, TGM7, THBS2, THRA, THSD7A, TINAG, TLE2, TLR10, TM4SF18, TMC4, TMC5, TMEM101, TMEM116, TMEM127, TMEM132E, TMEM145, TMEM160, TMEM163, TMEM169, TMEM178A, TMEM179, TMEM184A, TMEM184B, TMEM200A, TMEM204, TMEM220, TMEM229B, TMEM243, TMEM255A, TMEM259, TMEM35A, TMEM51, TMEM63B, TMEM92, TMPRSS11A, TMPRSS11E, TMPRSS13, TMPRSS15, TMPRSS9, TMUB1, TNFRSF11B, TNFRSF13B, TNFSF9, TNKS, TNNI1, TNXB, TOM1L2, TOR2A, TP53BP2, TPCN1, TPCN2, TPH1, TPPP, TPRA1, TRAF3, TRAF6, TRARG1, TREH, TRIM55, TRIM63, TRIM66, TRIM8, TRIML2, TRMT1L, TRO, TRPM5, TSKU, TSNARE1, TSPAN1, TSPAN11, TSPAN14, TSPAN17, TSPAN8, TTC16, TTC21A, TTC24, TTC34, TTC8, TTL, TUB, TUBA1C, TUFT1, TULP1, TUSC1, TWF2, TWIST1, TWIST2, TWSG1, TXLNG, TXNDC11, UBALD2, UBAP2, UBE2H, UBE2R2, UBE2V2, UBE4B, UBXN10, UBXN11, UCP3, UMOD, UMODL1, UNC119, UNC13A, UNC45A, UNKL, UQCC2, USP2, USP39, USP49, USP51, VAX1, VCL, VEGFC, VGLL2, VGLL3, VMA12, VPS13A, VSIG10L2, VSTM2L, VWA1, WBP2, WDFY2, WDR1, WDR27, WEE1, WFDC8, WNT10A, WNT8B, WT1, XKR5, XYLB, YPEL2, YPEL5, YWHAE, YWHAH, ZAR1, ZBBX, ZBTB10, ZBTB16, ZBTB45, ZBTB7C, ZC3H6, ZDHHC22, ZDHHC3, ZDHHC7, ZER1, ZFAT, ZHX3, ZNF16, ZNF215, ZNF22, ZNF311, ZNF398, ZNF444, ZNF474, ZNF483, ZNF500, ZNF564, ZNF577, ZNF593OS, ZNF683, ZNF783, ZSCAN9

Column: 12864_2026_13146_MOESM8_ESM.xlsx-Profile_2-Symbol
Genes (1294): A2ML1, AAMP, ABCC12, ABCD1, ABCG8, ABLIM2, ABLIM3, ACE, ACER1, ACLY, ACOT13, ACOT7, ACP7, ACSBG1, ACSF2, ACVR2B, ADAMTSL5, ADD2, ADGRA2, ADIPOR1, ADIRF, ADPRHL1, AFDN, AGMAT, AGMO, AIRE, AKR1C8, ALDH18A1, ALDH1A2, ALDH5A1, ALOX15, ALPI, AMDHD2, AMIGO2, AMOTL1, ANGPTL1, ANKMY2, ANKRD13C, ANKRD33, ANKRD6, ANKUB1, ANXA10, ANXA2R, ANXA9, AOX1, APBA2, APCS, APOL3, APOM, AQP1, AQP8, ARAP3, ARHGAP22, ARHGAP44, ARHGEF1, ARHGEF19, ARIH1, ARL6IP5, ARMC3, ARSJ, ASAP1, ASGR1, ASGR2, ASIC2, ASPHD1, ATAD2, ATMIN, ATOH7, ATOH8, ATOSA, ATP12A, ATP2A1, ATP5MJ, ATP6V1B1, ATP6V1H, ATP7B, AVP, AXIN2, B3GAT3, B3GNT6, B4GALNT4, B4GALT3, BAIAP2L2, BANP, BARX2, BASP1, BCAN, BCAP31, BCL2L10, BCL9, BEX4, BFSP1, BICD1, BMF, BMP5, BNC1, BOK, BOLA1, BORCS6, BPI, BPIFA1, BPIFB1, BRDT, BRINP1, BRINP3, BRSK2, BSPH1, BSPRY, C11orf68, C11orf87, C11orf91, C12orf60, C14orf132, C19orf81, C1orf232, C1orf35, C1orf50, C22orf23, C2orf80, C4orf36, C4orf54, C8B, C8G, C8orf89, CA3, CA7, CABP1, CABP2, CABP5, CACNA2D1, CACNB3, CADM2, CADM3, CALCRL, CAMKK1, CAMLG, CAPN6, CAPN8, CAPNS1, CARD10, CARD19, CARD9, CARM1, CARMIL1, CASR, CATSPER4, CATSPERH, CAVIN2, CBY2, CCDC102A, CCDC107, CCDC124, CCDC126, CCDC13, CCDC134, CCDC142, CCDC175, CCDC180, CCDC188, CCDC60, CCDC73, CCDC88C, CCDC89, CCDC9, CCDC9B, CCM2L, CCN2, CCNT2, CD163L1, CD209, CD59, CD81, CD93, CDC20, CDC34, CDC37, CDC7, CDCA4, CDH8, CDIPT, CDKL4, CDKN2D, CDO1, CDT1, CELF4, CEP85, CERS1, CES1, CES3, CES5A, CFAP100, CFAP206, CFAP263, CFAP299, CFAP47, CFAP54, CFAP69, CHAF1B, CHCHD10, CHI3L1, CHODL, CHRDL1, CHRM5, CHRNA2, CHRNA7, CHRND, CIB2, CIMAP1B, CIMIP3, CLDN16, CLDN18, CLDN6, CLDN7, CLDND1, CLEC12B, CLIC1, CLIC4, CLIC6, CLMB, CLRN1, CMC4, CNGA3, CNKSR1, CNN3, CNTD1, CNTN4, CNTNAP4, COBL, COG3, COL12A1, COL15A1, COL19A1, COL26A1, COL6A6, COMMD7, COMP, CORO2A, CORT, CPAMD8, CPEB3, CPLX1, CPLX4, CPNE4, CPSF6, CRABP1, CRACD, CREG2, CRH, CRHR2, CRISP2, CRTC2, CRYBA4, CRYBB1, CRYZ, CSDC2, CSKMT, CSNK1D, CSRP2, CST9L, CTC1, CTF1, CTLA4, CTNNA2, CTNNA3, CTNNBIP1, CTNND2, CTSV, CTXND2, CUL9, CXorf58, CXorf66, CYB5A, CYBC1, CYGB, CYP17A1, CYP19A1, CYP1A1, CYP1A2, CYP26A1, CYP26C1, CYP39A1, CYP46A1, D2HGDH, DAAM1, DAB2, DACT3, DAPK3, DAZAP2, DBNL, DBR1, DBX1, DCAF16, DCDC1, DCDC2, DCTN2, DCUN1D4, DDO, DDX56, DENND3, DENND4A, DESI2, DGKB, DGKQ, DHCR7, DIP2C, DKK4, DLG2, DLGAP2, DLX2, DMBT1, DMRT1, DMRTA2, DMTN, DNAAF4, DNAAF5, DNAH5, DNAI1, DNAJC2, DNAJC5G, DNER, DONSON, DPEP3, DPPA5, DRP2, DSTN, DTNB, DTX3, DVL2, DYNLRB2, DYRK3, EBF3, EBF4, ECT2L, EDF1, EDIL3, EDN2, EEF1A1, EFCAB12, EFCAB13, EFR3B, EHBP1, EID2, EIF2D, EIF3E, EIF3G, EIF4A1, EIF4A2, EIF4E1B, EIF4EBP3, EMCN, ENO4, ENPP6, ENTPD8, ENTREP1, EPB41L4B, EPGN, EPHA2, EPHB1, EPHB3, EPHB4, EPS8L2, EPYC, ERCC6L2, ERICH5, ESR2, ESRRA, ESYT2, ETNPPL, ETV4, EVC, EVPL, EXTL1, F2R, FAM110B, FAM117B, FAM174A, FAM184A, FAM184B, FAM185A, FAM20A, FAM24A, FAM78B, FASTK, FBXL19, FBXW9, FCHO1, FCRL1, FCRLA, FEM1C, FEZ2, FGD2, FGF10, FGF21, FGFBP3, FGFR2, FGFRL1, FHIP1B, FIGN, FIMP1, FKBP5, FKBP6, FLYWCH1, FMOD, FNDC7, FNDC9, FOXA1, FOXA2, FOXD4L1, FOXK1, FOXL3, FOXO4, FOXP2, FRRS1L, FSTL3, FTCDNL1, FTL, FUBP1, FUT2, FXR2, GABRA3, GABRQ, GABRR3, GADL1, GALE, GALNT6, GALNT8, GALNT9, GAP43, GASK1A, GATA4, GBX1, GC, GDA, GDAP1, GDF3, GDPD3, GFOD2, GFRA2, GGCT, GGH, GGT1, GGT5, GHITM, GINS4, GKN1, GKN2, GLIS2, GLMP, GLTP, GLUD2, GMEB1, GNAO1, GNG4, GNG7, GNL1, GOLT1A, GPATCH2L, GPR142, GPR143, GPR156, GPR26, GPR32, GPR33, GPR4, GPR45, GPRASP3, GPRIN1, GPX8, GRAMD2A, GRAMD4, GRB14, GREB1, GRIA1, GRIK3, GRIN1, GRIN2B, GRIN3A, GRM5, GRM8, GRP, GRPEL1, GRXCR2, GSDME, GSTA1, GSTA4, GTF2A1L, GTF3C1, GTPBP2, GUCA2A, GUCY1A2, GUCY2C, H1-0, H2AC25, H2BC26, HAP1, HAUS6, HBP1, HDAC11, HDAC5, HDIP1, HEBP2, HEPHL1, HES4, HES6, HEXIM1, HEY1, HHATL, HIF1A, HIGD1B, HINFP, HMBOX1, HMG20B, HMGCL, HNF1A, HNF4A, HNRNPH1, HNRNPL, HOATZ, HOGA1, HOXA4, HOXB4, HOXC12, HPCA, HRG, HRH4, HS3ST5, HSD17B3, HSD17B4, HSF1, HSF2, HTR1B, HTR1E, HTR1F, HYAL2, HYCC1, IBSP, ID1, IDI1, IFI27L2, IFITM5, IFNGR2, IFT122, IGF2, IGFLR1, IGFN1, IL10, IL13RA2, IL2, IL26, ING4, INHBB, INO80B, INPP5A, INPPL1, INSC, IQANK1, IQCH, IQSEC3, IRF2BPL, ISCA2, ITGA1, ITGA11, ITGB6, ITIH2, ITPR3, ITPRID1, IZUMO3, JAM3, JAZF1, JCAD, JMJD8, KANK2, KANTR, KCNA3, KCNB2, KCND2, KCNE3, KCNE5, KCNJ10, KCNJ11, KCNJ3, KCNJ6, KCNK15, KCNK2, KCNMB4, KCNS3, KCNV2, KCTD16, KCTD21, KCTD8, KDM5C, KDM7A, KHDRBS3, KHNYN, KIAA0408, KIF26A, KIF26B, KIF5A, KIF7, KIFC3, KLC4, KLF13, KLF17, KLHDC1, KLHDC3, KLHL22, KLHL4, KLHL40, KLHL41, KLK7, KLK8, KLRC1, KLRD1, KRT18, KRT19, KRT2, KRT80, KSR2, KY, LACTBL1, LAMA5, LAMP1, LAMTOR1, LANCL2, LARP6, LAS1L, LDB3, LDLRAD2, LDLRAD4, LDLRAP1, LGALS2, LGI4, LGR6, LHCGR, LHFPL3, LHFPL5, LHX8, LHX9, LIN28A, LIPM, LMO1, LMOD3, LMTK3, LMX1B, LPIN3, LRFN1, LRFN5, LRRC36, LRRC49, LRRC4C, LRRC57, LRRC73, LRRC8D, LRRC8E, LRRN4, LRRTM4, LTBP2, LTBP3, LTBP4, LUC7L, LUZP1, LY6G6F, LY6K, MAB21L2, MAG, MAJIN, MAL, MALRD1, MAMSTR, MANBA, MAP3K6, MAP4K2, MAPK1, MARCHF6, MARK1, MARVELD3, MATN1, MBIP, MC5R, MCF2, MDC1, MDFIC2, MDM2, MEAF6, MED25, MED4, MEIOC, MEP1B, METTL23, MGP, MIB2, MIDN, MIEF2, MINDY4B, MIP, MLC1, MMP11, MMP13, MMP2, MMP27, MOGAT2, MOK, MORC1, MORN5, MPO, MRAP, MRFAP1, MRI1, MROH5, MROH7, MRPL10, MRPL12, MRPS18B, MS4A2, MSL1, MSN, MSR1, MST1R, MT-ATP6, MT-CO1, MT-CO2, MT-CO3, MTHFD1L, MTHFD2, MTMR11, MTURN, MTUS1, MUC13, MUC21, MUC5AC, MUC6, MVB12A, MVP, MYBPC3, MYCBPAP, MYH13, MYH7B, MYH8, MYL11, MYNN, MYO1B, MYO3B, MYO6, MYOCOS, MYOD1, MYOZ1, MYT1L, MZB1, NAA30, NAALADL2, NACAD, NALCN, NAP1L3, NCOA4, NDST4, NDUFB8, NEK10, NET1, NEURL1, NFASC, NFATC1, NHSL1, NICN1, NINL, NKX6-2, NKX6-3, NLGN1, NLRP9, NNMT, NOG, NOTUM, NOVA2, NOX3, NPM2, NPTX1, NPY5R, NQO2, NR1D1, NT5C1A, NTAQ1, NTN5, NTRK3, NUGGC, NUTM1, NXF1, NXF2, OCA2, OCIAD2, OCLN, OCM, OGFR, OLFML1, OOSP2, OPLAH, OPN5, OR10R2, OR13A1, OR2A1, OR2C1, OR2K2, OR2Y1, OR4M1, OR51C1, OR51G2, OR5AU1, OR6C75, OSER1, OTOR, OTP, OTUD1, P2RX5, P4HA3, PAGR1, PAIP2, PALS2, PAM16, PANX3, PAPLN, PAX1, PAX2, PBX2, PCGF2, PCIF1, PCNX1, PCOLCE2, PCP2, PCSK6, PDCD4, PDE1A, PDIA2, PDS5B, PDZK1IP1, PDZRN4, PEF1, PEG10, PELI3, PEX5L, PGGHG, PGPEP1L, PGR, PHACTR3, PHF7, PHOSPHO1, PI3, PIK3CD, PIK3IP1, PIM2, PIP4P1, PIP5KL1, PISD, PKIG, PKN3, PLA2G2E, PLCXD1, PLD5, PLEKHF2, PLEKHG5, PLET1, PLIN5, PLLP, PLPP2, PLSCR4, PMP2, PNLIPRP1, POF1B, POLD4, POLG2, POLR2G, POLR2I, POLR3H, POM121C, POU2F1, POU4F3, POU6F1, PPEF1, PPIF, PPP1R13B, PPP1R14B, PPP1R14D, PPP1R1B, PPP2R1A, PPTC7, PRCD, PREX2, PRKCA, PRKCE, PRM2, PRMT1, PRMT2, PROC, PRODH2, PRPH2, PRPS2, PRR15L, PRR36, PRRT1B, PRSS16, PRUNE1, PRUNE2, PSMC3, PTCHD1, PTGDS, PTGES, PTGFR, PTGFRN, PTHLH, PTN, PTPRG, PTPRQ, PTRH1, PYGB, QARS1, RAB2B, RAB37, RABGEF1, RACK1, RAD9A, RAD9B, RADX, RAPGEFL1, RARRES2, RASD2, RASSF9, RBL2, RBMS3, RBMXL2, RBP3, RBP4, RD3, RDH16, RDH8, RERG, RESP18, RFLNB, RFPL4A, RGS18, RGS2, RGS21, RGS9BP, RHBDF1, RHBDL1, RHEB, RHEX, RHOG, RHOJ, RIMBP2, RIMS1, RITA1, RLBP1, RNASE1, RNASE9, RNF128, RNF17, RNF215, RNF227, RNF4, RNFT2, ROBO3, ROBO4, RP1, RPE65, RPH3A, RPL10L, RPL32, RPLP0, RPLP2, RPP25, RPRD1A, RPS15A, RPS23, RPS4X, RPTOR, RRM1, RSPH1, RTL4, RXFP1, RXRG, S100A2, S100Z, SACK1F, SAMD14, SAMD4B, SAMD5, SAXO4, SCEL, SCGB2A2, SCGB3A2, SCML1, SCN3A, SCRN1, SCT, SCUBE1, SDE2, SDR39U1, SDR42E2, SDR9C7, SDS, SEC23A, SEC31A, SEC62, SELENOW, SEMA3B, SEMA3C, SEMA4F, SEPTIN6, SERINC1, SERPINA1, SERPINB6, SERPINF1, SERTM2, SFTA2, SFTPD, SGCD, SH2D4B, SH2D5, SHANK1, SHB, SHE, SHH, SHQ1, SI, SIGLEC10, SIGLEC15, SIRAL2, SIRPB2, SIRT2, SLAMF9, SLC10A1, SLC12A8, SLC14A1, SLC16A10, SLC16A11, SLC17A3, SLC17A5, SLC22A1, SLC22A10, SLC22A16, SLC24A1, SLC24A5, SLC25A23, SLC25A27, SLC25A3, SLC25A36, SLC25A5, SLC26A4, SLC2A2, SLC30A8, SLC34A2, SLC38A3, SLC43A1, SLC4A1, SLC5A12, SLC6A12, SLC6A14, SLC6A7, SLFNL1, SLITRK6, SMCO3, SMIM17, SMIM28, SMIM8, SMIM9, SMLR1, SMURF2, SMYD3, SNAP25, SNAPC2, SNORC, SNTA1, SNX22, SNX29, SNX31, SNX32, SOWAHA, SP6, SPACA3, SPAG17, SPART, SPAST, SPATA18, SPATA31G1, SPATA32, SPATA46, SPDYA, SPINK6, SPMIP9, SPP2, SPRED3, SPRY3, SPTBN5, SPTLC3, SPTSSB, SPTY2D1, SRRM4, SSH3, SSMEM1, ST6GALNAC5, STC1, STK31, STK38, STMN2, STMND1, STOX1, STPG2, STPG3, STRA6, STT3B, SUFU, SULT1C2, SULT1E1, SUPT4H1, SYT1, SYT10, SYT9, SYTL4, TAC4, TADA1, TAGLN2, TANC1, TAS1R1, TBC1D15, TBC1D8B, TBCB, TBL1XR1, TBX1, TBX10, TC2N, TCEA2, TCEAL4, TCERG1L, TCF23, TDRD6, TDRP, TECTB, TEKT1, TENT5B, TERT, TEX11, TEX28, TEX36, TEX54, TFF3, TG, TGFBR3, TGM6, THAP3, THBS1, TICAM2, TIGD2, TIMP3, TLX2, TLX3, TM4SF1, TM7SF3, TMC6, TMEM100, TMEM102, TMEM132D, TMEM138, TMEM151A, TMEM200B, TMEM207, TMEM223, TMEM229A, TMEM232, TMEM275, TMEM44, TMEM61, TMEM81, TMEM82, TMPRSS11B, TMPRSS4, TMPRSS7, TNFRSF19, TNK1, TNNT3, TNP2, TNPO3, TNR, TOM1, TOX3, TP53INP2, TP53TG5, TPD52L3, TPGS2, TPRG1, TRAF1, TRAP1, TRAPPC3L, TRAT1, TRDN, TREM1, TREM2, TRHR, TRIM10, TRIM26, TRIM42, TRIM58, TRIM69, TRIM75, TRIP10, TRIQK, TRPC6, TRPM8, TRPV4, TRPV5, TSC22D1, TSC22D4, TSHB, TSPAN13, TSPAN3, TSPAN31, TSPYL2, TSSK6, TTC22, TTC39A, TTI2, TTLL12, TTR, TUBA1A, TUBB1, TUBB3, TUBB4A, TUBG1, TUBG2, TULP2, TUSC3, TYK2, UACA, UBE2G1, UBQLN1, UCHL1, UFM1, UGCG, UGT1A3, ULK3, UNC80, UPK3BL1, USP10, USP12, USP13, USP35, VAMP2, VEPH1, VILL, VIPR2, VPS26A, VSX2, VWA3B, VWA7, VWDE, WDR26, WDR6, WDR72, WDR86, WIPI1, WNT5A, XIRP2, YBX1, YES1, YPEL3, ZBED6, ZBTB17, ZBTB43, ZDHHC1, ZDHHC18, ZEB1, ZFAND5, ZFP36L1, ZFYVE21, ZKSCAN4, ZNF185, ZNF219, ZNF236, ZNF385C, ZNF396, ZNF414, ZNF512B, ZNF532, ZNF541, ZNF608, ZNF687, ZNF691, ZNF70, ZNF703, ZNF764, ZNF775, ZNF784, ZNF792, ZPBP2, ZRANB1, ZRANB2, ZSCAN26, ZSCAN29
